Source: Rummagene, which extracts columns of genes from supplementary tables. Genes are given as human symbols even where the study used another organism, and not in the table's order.

Genes (2088): A1CF, A2ML1, AAMP, ABCA10, ABCA12, ABCA3, ABCA6, ABCA7, ABCA9, ABCB1, ABCB4, ABCB6, ABCC10, ABCC11, ABCC3, ABCC6, ABCC9, ABCD2, ABHD3, ABI2, ABLIM3, ABRA, ACAA2, ACAN, ACKR5, ACOT9, ACP3, ACRBP, ACSM4, ACTBL2, ACTRT1, ACVRL1, ADAD1, ADAM12, ADAM19, ADAM22, ADAM30, ADAM7, ADAM9, ADAMTS12, ADAMTS7, ADCY3, ADCY4, ADCY6, ADCY8, ADGRB3, ADGRD1, ADGRE5, ADGRF4, ADGRG4, ADGRG7, ADGRL2, ADGRL3, ADH6, ADNP, ADORA2B, ADRB2, ADSL, AFF2, AFM, AGAP6, AGBL1, AGFG2, AGK, AGL, AGO1, AGPAT4, AGXT2, AHCYL1, AHNAK, AHNAK2, AIFM3, AIM2, AKAP14, AKAP6, AKNA, AKNAD1, AKR1C2, AKR1C4, ALAS2, ALB, ALDH1A2, ALDH1L1, ALDH8A1, ALDH9A1, ALMS1, ALOX12B, ALPK1, ALPK2, ALPK3, AMER1, AMER3, AMPH, ANGPT2, ANGPTL6, ANKHD1-EIF4EBP3, ANKRD12, ANKRD13C, ANKRD30A, ANKRD35, ANKS6, ANO3, ANO5, ANOS1, ANPEP, ANTXR1, ANXA10, ANXA13, ANXA5, AOC1, AOC2, AOC3, AP1G2, AP2A1, AP2M1, APC, APCS, APEH, APOB, AQP12B, ARAF, ARAP2, ARFGEF1, ARGFX, ARHGAP15, ARHGAP22, ARHGAP24, ARHGAP28, ARHGAP30, ARHGAP35, ARHGAP36, ARHGAP45, ARHGAP5, ARHGEF15, ARHGEF37, ARID3B, ARID4A, ARID4B, ARL10, ARL13A, ARL14EP, ARMCX5-GPRASP2, ARPC3, ARSI, ASB16, ASB17, ASH1L, ASIC1, ASIC3, ASNS, ASNSD1, ASPM, ASTN1, ATAD3A, ATAD5, ATF2, ATF7, ATP10B, ATP11B, ATP13A4, ATP1A1, ATP2B3, ATP4A, ATP5F1C, ATP5MF-PTCD1, ATP6AP1, ATP6V0A4, ATP6V0D1, ATP7B, ATP8A1, ATP8A2, ATP8B4, ATP9B, ATR, ATRNL1, ATRX, AUTS2, AXDND1, AXIN2, B2M, B3GALNT2, B9D2, BACE1, BAG5, BAZ1A, BBX, BCL9L, BCLAF1, BCOR, BFSP1, BICD1, BIRC2, BIRC3, BIRC6, BIVM-ERCC5, BLM, BLTP1, BLTP2, BMP15, BMP2K, BMPER, BMPR2, BMS1, BNIP5, BOD1L1, BOLA1, BPIFA3, BPTF, BRD8, BRINP2, BRPF3, BRWD1, BRWD3, C11orf42, C1QTNF1, C1RL, C1orf146, C1orf174, C2CD2L, C2CD3, C2CD5, C2orf15, C4BPB, C6orf15, C7, CA1, CA4, CABS1, CACNA1A, CACNA1B, CACNA1C, CACNA1D, CACNA1S, CACNB4, CAD, CALCR, CAMK2B, CAMKV, CAMTA1, CAPN13, CAPN15, CAPN3, CAPN9, CAPRIN2, CAPS2, CAPZA1, CAPZA3, CARD6, CASKIN1, CASP1, CASQ1, CASQ2, CASZ1, CC2D2A, CCDC148, CCDC158, CCDC60, CCDC69, CCDC7, CCDC88A, CCDC89, CCDC90B, CCNA1, CCNF, CCR1, CCT6B, CD163L1, CD180, CD37, CD74, CD8A, CDC123, CDC42BPA, CDC42EP3, CDC6, CDCA7L, CDCP1, CDH10, CDH16, CDH18, CDH2, CDH23, CDH4, CDH6, CDH7, CDK13, CDK15, CDK5RAP2, CDKAL1, CDKL5, CDKN1A, CDKN1B, CDR2, CDYL, CEACAM18, CEACAM20, CEACAM8, CEBPE, CELA3B, CELF1, CELF3, CEMIP2, CENPF, CENPO, CEP131, CEP170, CEP192, CEP350, CEP57L1, CEP70, CEP76, CEP95, CES1, CES3, CES5A, CFAP107, CFAP46, CHAF1A, CHAMP1, CHCHD3, CHD4, CHD7, CHD8, CHM, CHRM2, CHRNA10, CHST10, CHST2, CHST9, CIDEA, CIITA, CKAP5, CLCN5, CLCNKA, CLDN16, CLDN17, CLIC6, CLIP3, CLOCK, CLTC, CLUH, CLVS1, CNDP2, CNGB1, CNIH4, CNKSR1, CNN2, CNNM2, CNOT11, CNOT2, CNOT3, CNTN1, CNTN3, CNTNAP2, CNTNAP5, COG8, COL11A2, COL14A1, COL15A1, COL16A1, COL17A1, COL1A2, COL22A1, COL27A1, COL28A1, COL3A1, COL4A4, COL4A5, COL5A2, COL5A3, COL6A6, COL7A1, COL8A2, COL9A1, COL9A3, COPB2, CORIN, CORO7-PAM16, CPA1, CPAMD8, CPB1, CPEB1, CPLX1, CPLX4, CPNE9, CPSF1, CPXCR1, CRACD, CRB1, CRBN, CREBBP, CREBL2, CRIPTO, CRISPLD1, CRNN, CRTAC1, CRTC2, CRX, CRYBA2, CSF3, CSMD1, CSMD3, CSRP2, CST2, CST4, CST7, CTCFL, CTNNA2, CTR9, CUBN, CUL5, CUL9, CUX1, CUX2, CX3CR1, CXCR4, CXorf66, CYP11B1, CYP4F12, CYP4F2, CYP4Z1, CYP51A1, CYRIA, CYSLTR1, CYTH4, DAB2, DACH2, DAPK1, DAPK2, DBH, DCAF1, DCAF12L2, DCAF4, DCAF8L1, DCDC1, DCHS1, DCK, DCLK2, DCLRE1A, DCSTAMP, DCTD, DCTN1, DCUN1D1, DDHD1, DDX1, DDX21, DDX42, DDX49, DDX53, DDX56, DDX59, DEFB106A, DEFB114, DELE1, DENND11, DENND1C, DENND2A, DENND6A, DEPDC5, DGAT2L6, DGKA, DGKD, DGKE, DGKH, DGKI, DHDDS, DHX29, DHX32, DHX34, DHX37, DIAPH2, DIP2B, DIP2C, DIPK2A, DISP1, DKK2, DLG2, DLG5, DLGAP1, DLST, DMD, DNAAF11, DNAAF19, DNAH1, DNAH10, DNAH3, DNAH5, DNAH8, DNAH9, DNAJC14, DNASE2B, DNM1L, DOC2A, DOCK11, DOCK4, DOP1A, DPH2, DPP10, DPP4, DRAM2, DRC1, DRG2, DSCAML1, DSG3, DSG4, DTNB, DTNBP1, DUOXA1, DYNAP, DYNC1H1, DYSF, DZIP1, EAPP, ECI1, ECM1, EDN1, EDRF1, EFCAB6, EFHC1, EGFL6, EID3, EIF2AK3, ELF4, ELOA, ELOA2, ELOVL3, ELOVL4, ELP3, EMILIN1, ENAM, ENC1, ENPP1, ENPP6, ENTHD1, ENTR1, EP400, EPB42, EPHB6, EPHX1, EPHX2, EPN3, EPS15L1, EPS8L3, ERBB3, ERBB4, ERCC4, ERCC6L, ERG, ERGIC3, ERICH6, ERLEC1, ERMARD, ESR1, ETS2, ETV3L, ETV7, EVL, EVPL, EXOC2, EXOC3L1, EXOG, EXOSC2, EXTL3, EZHIP, F2, F8, FAM107A, FAM120B, FAM124A, FAM135B, FAM13A, FAM167B, FAM171A1, FAM171B, FAM180A, FAM184A, FAM187B, FAM194C, FAM217A, FAM217B, FAM220A, FAM47A, FAM47C, FANCM, FAP, FARP1, FASTKD1, FAT1, FAT3, FBH1, FBLN2, FBLN5, FBP1, FBXL13, FBXL17, FBXL2, FBXL7, FBXO10, FBXO24, FBXO34, FBXW10, FBXW2, FCGRT, FCHO1, FCMR, FCRL4, FCRL5, FCRL6, FGA, FGD1, FGD4, FGF2, FGF23, FH, FHIP1B, FHL5, FIGNL1, FIP1L1, FKBP15, FKBP1B, FKBP3, FLACC1, FLNA, FLNB, FLNC, FLRT1, FLT1, FMN1, FMN2, FMO4, FN1, FNBP1, FOCAD, FOSL2, FOXA2, FOXD4, FOXI1, FOXO3, FOXO4, FOXP3, FREM2, FRMD6, FRMPD4, FRS2, FRS3, FSCN3, FSD2, FSIP1, FSTL5, FUT2, FZD6, GABBR2, GABPA, GABRE, GAL3ST3, GALNT1, GALNT18, GALNT2, GALNTL5, GARNL3, GATA1, GBA3, GBF1, GBP2, GBP5, GC, GDNF, GFAP, GFI1, GFOD1, GFRA1, GFRA3, GGCX, GHRHR, GIMAP2, GIMAP8, GJA4, GJA8, GJB3, GLI2, GLIS3, GLTP, GLYATL2, GM2A, GMEB2, GMPR2, GNAS, GNB4, GNLY, GNPAT, GON4L, GORASP1, GPAA1, GPAM, GPAT3, GPC3, GPC5, GPER1, GPR101, GPR139, GPR149, GPR156, GPR19, GPR37, GPR4, GPR55, GPR85, GPRC6A, GRAMD4, GRHL3, GRIA4, GRID1, GRIK2, GRIK3, GRIN2C, GRIN3B, GRINA, GRK4, GRWD1, GRXCR1, GSTA4, GSTCD, GTF2F2, GTF2H2, GTF3C1, GTF3C3, GUCY1A1, GUCY2C, GUK1, GUSB, GYS2, H1-6, H2AC11, H2AC15, H2AX, H2BC21, H4C13, H4C16, H6PD, HACE1, HAND1, HAPSTR1, HBS1L, HCFC1, HCLS1, HCN1, HCN4, HDAC1, HDAC11, HDAC6, HEATR5A, HECTD4, HECW1, HECW2, HEPACAM2, HERC4, HEXB, HEXIM1, HHATL, HHIPL2, HIC2, HID1, HIPK2, HIPK3, HIRA, HIVEP2, HIVEP3, HJURP, HK2, HKDC1, HLA-DOB, HMCN1, HMGB1, HNF4A, HNRNPA1L2, HNRNPA3, HNRNPM, HNRNPU, HORMAD1, HOXA11, HOXA7, HOXC11, HOXC8, HPGDS, HPSE2, HRC, HS3ST1, HSD17B8, HSD3B1, HSF1, HSPA12B, HSPA1L, HSPA6, HSPG2, HTR1A, HTR2A, HTR3E, HTRA3, HUNK, HYDIN, HYI, IAPP, ICAM5, ICE1, IDO2, IER3, IFFO1, IFI44, IFNA14, IFNA5, IFNL2, IGDCC3, IGFBP1, IGFN1, IGSF1, IGSF10, IGSF22, IGSF3, IKZF2, IKZF3, IL10, IL1RAPL1, IL20RA, IL20RB, IL23R, ILDR2, INA, INPP5D, INPP5F, INSM2, INSRR, INSYN1, INTS9, INTU, IQCK, IQGAP3, IQUB, IRAG1, IRAK1, IRS1, IRS4, ITGA11, ITGA8, ITGAX, ITGB4, ITIH1, ITIH5, ITK, ITPKC, ITPRIP, ITSN2, IVD, IZUMO1, IZUMO2, JADE3, JAK3, JAKMIP1, JAM2, JAM3, JCAD, JMJD1C, JRK, JUP, KALRN, KANK1, KAT6A, KAZN, KBTBD6, KCNA10, KCNA3, KCNA5, KCNC1, KCND2, KCNH1, KCNH3, KCNH4, KCNH7, KCNK10, KCNK13, KCNK3, KCNK5, KCNK9, KCNN1, KCNN2, KCNQ5, KCNS2, KCNT2, KCNU1, KDM4D, KDM6B, KDM7A, KEL, KHDRBS2, KIAA0319, KIAA1217, KIAA1549, KIF11, KIF17, KIF18A, KIF20A, KIF24, KIFC1, KLF10, KLF11, KLF15, KLHL11, KLHL34, KLHL40, KLHL6, KLK3, KLRC1, KLRF1, KMT2A, KMT2C, KMT2D, KMT2E, KMT5B, KPNA2, KPNA6, KPRP, KPTN, KREMEN2, KRT19, KRT35, KRT6A, KRT72, KRTAP12-3, KRTAP13-1, KRTAP5-8, KSR2, KYNU, L1TD1, L3MBTL4, LACC1, LAMA1, LAMA2, LAMA3, LAMB1, LAMB3, LAMB4, LAMC1, LAMP1, LANCL2, LATS1, LCE5A, LCOR, LCP2, LCT, LCTL, LECT2, LENEP, LENG8, LGALS4, LILRA2, LILRB1, LILRB2, LILRB3, LIMS1, LINS1, LIPI, LMNA, LMNTD1, LMTK2, LNX1, LNX2, LOXL4, LPAR4, LPCAT3, LPIN1, LPIN2, LPO, LPXN, LRATD2, LRCH3, LRCH4, LRGUK, LRIT3, LRP12, LRP4, LRRC10, LRRC15, LRRC23, LRRC41, LRRFIP1, LRRIQ4, LRRK2, LTA4H, LTBP1, LTBR, LTF, LTN1, LVRN, LY75, LYST, LZTS1, M1AP, MACF1, MACROD2, MAGEA11, MAGEC3, MAGI1, MAGI2, MAN1A1, MAN2B1, MANEA, MAP3K1, MAP3K15, MAP4, MAP7D3, MAPKAP1, MARCHF10, MARCHF2, MARCHF4, MARK2, MARS1, MAST2, MAST4, MATN2, MATN4, MBD5, MBL2, MBTD1, MC3R, MCAM, MCF2, MCM10, MCM2, MCM6, MCM7, MCMBP, MCTP2, MDM4, ME1, MED12, MED12L, MED13L, MED16, MELK, MEST, MFF, MFN1, MFSD6, MFSD6L, MIA2, MIB1, MID2, MINDY3, MKI67, MKKS, MKRN3, MLLT10, MMP13, MMP15, MMP17, MMRN1, MMUT, MNDA, MORC1, MOS, MOSPD2, MPP3, MPP7, MRGPRD, MRGPRF, MRGPRX3, MROH2B, MRPL4, MRTFA, MRTO4, MS4A2, MTA1, MTCL1, MTCL2, MTFMT, MTM1, MTMR12, MTMR14, MTMR2, MTMR8, MTOR, MTRR, MTTP, MTUS2, MUC13, MUC16, MUC17, MUC3A, MUC5B, MUC7, MUTYH, MVD, MVK, MXRA5, MYBPC1, MYCBP2, MYF5, MYH2, MYH4, MYH7, MYL6, MYLK, MYLK2, MYLK3, MYO15A, MYO18A, MYO18B, MYO1F, MYO6, MYO9B, MYOCD, MYOM2, MYOM3, MZT2A, NAA35, NAA40, NALCN, NALF2, NAV3, NBAS, NBEA, NBN, NCAM2, NCAN, NCAPH2, NCF2, NCKAP1, NCOA1, NCOA3, NCOA6, NCOR1, NCOR2, NDE1, NDUFV3, NEB, NEK1, NELFB, NES, NETO1, NF1, NFATC2, NFIA, NFIC, NGFR, NIBAN1, NID1, NIPBL, NIPSNAP3B, NISCH, NKIRAS1, NLGN4X, NLRP11, NLRP12, NLRP13, NLRP14, NLRP3, NLRP4, NLRP5, NLRP7, NLRP8, NMT2, NNMT, NNT, NOD1, NOL4, NOMO1, NOP16, NOS3, NOTCH1, NOTCH3, NPAS2, NPC2, NPFFR2, NPHP4, NPNT, NR1D2, NR1H4, NR4A1, NR6A1, NRAP, NRAS, NRDC, NRG3, NRROS, NRSN2, NRXN1, NSG2, NT5E, NTAQ1, NTM, NTNG1, NTRK1, NUDT17, NUMB, NUMBL, NUP107, NUP133, NUP155, NUP160, NUP188, NUP210L, NUP35, NUP43, NUP54, NUP85, NUS1, NUTM2F, NXN, NXPE4, OASL, OBSCN, OCA2, ODF2, OIT3, OPN1LW, OR10A7, OR10H5, OR10J1, OR10J5, OR10S1, OR11H12, OR2A4, OR2AK2, OR2F1, OR2G6, OR2L3, OR2M5, OR2T27, OR2T34, OR4A16, OR4C12, OR4C13, OR4C15, OR4D10, OR4D6, OR4D9, OR4K17, OR4N2, OR51A4, OR52D1, OR56B4, OR5A2, OR5AK2, OR5AN1, OR5AR1, OR5AS1, OR5D16, OR5H1, OR5H2, OR5L2, OR5M10, OR5T2, OR5W2, OR6N1, OR7A17, OR7D2, OR8A1, OR8B3, OR8D4, OR8S1, OR8U1, ORC2, OSBPL10, OSBPL11, OSBPL6, OSR2, OSTN, OTOA, OTOF, OTOP2, OTOP3, OXCT1, OXSM, P2RX3, P4HA1, P4HB, PABPC5, PACS2, PADI1, PADI2, PAF1, PAFAH2, PAGE3, PAK1IP1, PALS2, PANX2, PAPLN, PAPPA2, PARN, PARP8, PASD1, PASK, PAX7, PAX8, PBOV1, PBRM1, PCBP1, PCBP2, PCCA, PCDH10, PCDH11X, PCDH15, PCDHA2, PCDHA7, PCDHB11, PCDHB15, PCDHB2, PCDHB3, PCDHB4, PCDHB5, PCDHB6, PCDHB9, PCDHGA3, PCED1B, PCGF2, PCGF3, PCGF6, PCIF1, PCLO, PCOLCE2, PCSK2, PCYOX1L, PCYT2, PDCD1, PDCD11, PDCD7, PDE4A, PDGFRB, PDK2, PDLIM2, PDLIM7, PDS5B, PDZRN4, PEAR1, PEG3, PELI1, PELO, PENK, PER1, PERP, PEX3, PEX5L, PGBD2, PGBD5, PGLYRP1, PGLYRP3, PGM5, PHF2, PHF24, PHF3, PHLDB1, PHLDB2, PHLPP2, PI15, PICALM, PIGK, PIGS, PIK3C2A, PIK3C2G, PIK3R6, PIKFYVE, PITRM1, PKD1L1, PKHD1, PKHD1L1, PKN1, PKP4, PLA1A, PLA2G5, PLA2G6, PLAA, PLAG1, PLCB1, PLCB4, PLCG1, PLCXD3, PLD1, PLD5, PLEKHA4, PLEKHA5, PLEKHG1, PLEKHH2, PLEKHM3, PLOD1, PLPPR1, PLSCR4, PLXNA4, PLXNC1, PNISR, PNLIPRP3, PNMA5, PNP, POC1B, PODXL, PODXL2, POGZ, POLE2, POLN, POMGNT1, POMGNT2, POPDC1, PORCN, POTED, POU2AF2, POU3F4, PPARA, PPARGC1A, PPARGC1B, PPAT, PPBP, PPFIA4, PPM1F, PPP1R10, PPP1R17, PPP1R3A, PPP1R3D, PPP2R3A, PPP2R5D, PRAG1, PRAM1, PRAMEF20, PRAMEF4, PRB2, PRDM16, PRDM2, PRDM7, PRELP, PREX1, PRICKLE1, PRICKLE2, PRKACA, PRKCA, PRKCZ, PRMT5, PRMT8, PROS1, PRPF40A, PRR11, PRRG3, PRSS53, PRUNE1, PRX, PSD4, PSEN2, PSG2, PSMC4, PSMD3, PSMD4, PSMD9, PTGIS, PTK2B, PTPDC1, PTPN13, PTPN3, PTPN4, PTPN5, PTPN7, PTPRD, PTPRF, PTPRG, PTPRH, PTPRK, PTPRM, PTPRO, PTPRR, PTPRZ1, PUM1, PUS7L, PWWP2A, PWWP3A, PWWP3B, PXDN, PXDNL, PXYLP1, PYGL, PYHIN1, RAB3GAP2, RABEP1, RABEP2, RADIL, RADX, RAE1, RALGAPA2, RALY, RANBP3L, RANBP6, RAPGEF6, RASA2, RASAL1, RASGEF1C, RASGRF1, RASIP1, RASL11B, RB1, RBBP4, RBL2, RBM15B, RBM41, RBPJL, RCSD1, RDH13, RECQL, REDIC1, RELN, REP15, RESF1, RET, REXO5, RFPL4B, RFT1, RFTN1, RFX3, RGL2, RGL4, RGS3, RGS4, RGS7, RHAG, RIF1, RIGI, RIMBP2, RIMS1, RIMS2, RIMS4, RIN2, RIOX1, RIPOR3, RIPPLY2, RLF, RLIG1, RMND5B, RNASE3, RNASEL, RNF111, RNF112, RNF139, RNF157, RNF20, RNF207, RNF26, RNFT1, RO60, ROBO1, ROBO2, ROBO3, RORB, RORC, RP1, RP1L1, RPL10L, RPL8, RPS16, RPS9, RRAGD, RRH, RSAD1, RTL8B, RTN1, RTN4, RTN4IP1, RTN4R, RTP3, RUSF1, RWDD1, RXRB, RYR1, RYR2, S100A9, S1PR1, S1PR3, SACK1A, SACS, SALL2, SALL4, SAMD10, SAMD4B, SAPCD1, SARS2, SASS6, SAXO4, SBDS, SBNO1, SCAF4, SCAMP3, SCARA5, SCEL, SCGB2A2, SCLY, SCML2, SCML4, SCN11A, SCN2A, SCN8A, SCYL2, SDC2, SDC3, SDK2, SEC16B, SEC23A, SEC23B, SEC24C, SEC31A, SELENOP, SELP, SEMA3D, SEMA6A, SEMA6C, SENP1, SENP7, SEPHS2, SEPTIN12, SEPTIN14, SERPINA5, SERPINB11, SERPINB12, SETD1A, SETD2, SEZ6L, SFN, SFXN1, SGMS2, SGO2, SH2D1A, SH2D2A, SH3BGRL, SH3PXD2A, SH3TC2, SHANK1, SHC1, SHMT1, SHMT2, SI, SIAH3, SIGLEC1, SIGLEC8, SIK3, SIM2, SIMC1, SIPA1L1, SIRT3, SKIC2, SLA, SLAMF6, SLAMF9, SLC11A1, SLC12A1, SLC12A4, SLC16A11, SLC16A12, SLC16A13, SLC16A7, SLC19A2, SLC1A3, SLC22A10, SLC22A14, SLC22A25, SLC22A5, SLC22A6, SLC22A7, SLC22A8, SLC24A1, SLC24A2, SLC25A14, SLC25A15, SLC25A32, SLC25A48, SLC28A3, SLC2A11, SLC2A13, SLC2A3, SLC2A5, SLC30A3, SLC30A6, SLC32A1, SLC35D3, SLC35G6, SLC37A2, SLC38A11, SLC38A2, SLC38A3, SLC38A5, SLC39A8, SLC41A3, SLC47A2, SLC50A1, SLC5A11, SLC6A17, SLC6A5, SLC6A6, SLC8A3, SLC9A7, SLC9B1, SLC9C2, SLCO1A2, SLITRK1, SLK, SMAP1, SMARCA2, SMARCA4, SMARCC2, SMARCD1, SMC4, SMC6, SMCP, SMG5, SMG6, SMIM29, SMTN, SMTNL1, SMU1, SMURF1, SMYD5, SNAPC3, SNX17, SNX25, SNX29, SORCS1, SORL1, SOX5, SOX6, SPANXN1, SPATA20, SPEN, SPG21, SPIDR, SPNS3, SPOCK3, SPPL3, SPRYD3, SPTA1, SPTB, SPTBN1, SPTBN5, SRA1, SRGAP2, SRP68, SRP72, SRRT, SS18L1, SSH3, SSRP1, SSX7, ST6GAL2, ST8SIA6, STAB2, STARD13, STAT4, STIM1, STIM2, STIP1, STK38, STK38L, STMN2, STXBP5L, STYXL2, SULF2, SULT2A1, SUN5, SUSD5, SUSD6, SYCP2, SYNE1, SYNE2, SYNE3, SYNGAP1, SYNJ1, SYNPO2L, SYTL2, SZT2, TAAR1, TAAR8, TACR3, TAF1, TAF4B, TAF6, TAFA3, TANC2, TAP2, TARDBP, TARS1, TAS2R1, TAS2R30, TAS2R31, TAS2R40, TASOR, TBC1D10B, TBC1D16, TBC1D8B, TBL2, TBPL2, TBX22, TCEAL1, TCF20, TCF23, TCF4, TCP11L2, TDG, TDRD1, TDRKH, TECPR2, TEKT5, TEKTL1, TENM1, TENM4, TEP1, TET1, TEX15, TEX2, TEX55, TFCP2L1, TFRC, TG, TGS1, THBS1, THBS2, THBS3, THBS4, THEMIS, THRAP3, THSD7A, THSD7B, TIAM1, TIAM2, TICRR, TIMM50, TIMM9, TINAG, TJP2, TK1, TLE4, TLN2, TLR9, TM6SF2, TM7SF2, TM9SF4, TMC3, TMC7, TMCC3, TMEM132B, TMEM132D, TMEM139, TMEM164, TMEM168, TMEM176B, TMEM200A, TMEM209, TMEM248, TMEM38A, TMEM39A, TMEM53, TMEM67, TMEM94, TMOD4, TMPO, TMPRSS6, TMPRSS7, TNF, TNK2, TNRC6C, TNS1, TOP2A, TP53, TP53BP2, TP53I3, TPBG, TPCN1, TPH2, TPT1, TPTE2, TRAM1L1, TRANK1, TRAPPC12, TRARG1, TRIM10, TRIM22, TRIM41, TRIM67, TRIM9, TRIP4, TROAP, TRPC3, TRPC5, TRPM1, TRPM4, TRPM6, TRPV2, TRUB2, TSGA13, TSHZ3, TSPAN7, TSPEAR, TSTD2, TTC13, TTC14, TTC21B, TTC3, TTC39C, TTC5, TTL, TTLL13, TTN, TUBB4A, TUBGCP2, TUBGCP6, TULP1, TULP3, TULP4, TWNK, TXLNA, TYK2, TYMP, TYW2, UBA7, UBAP2L, UBASH3B, UBE2O, UBL4B, UBN2, UBQLNL, UBR2, UBR3, UCP2, UGDH, UGGT1, UGT1A8, UGT1A9, UGT2A1, UGT2B4, UGT3A1, UIMC1, UMOD, UNC119, UNC13A, UNC79, UROC1, USH2A, USP15, USP19, USP32, UST, UTP11, UTP20, UTRN, VARS2, VCAN, VCL, VCPIP1, VGLL3, VGLL4, VIM, VIP, VIRMA, VIT, VNN1, VPS18, VPS41, VSIR, VSNL1, VTA1, VTI1A, VWA2, VWC2, VWCE, VWF, WASHC2C, WASHC5, WBP1L, WBP2NL, WDR11, WDR17, WDR37, WDR45, WDR49, WDR53, WDR6, WDR62, WDR7, WDR88, WDTC1, WHRN, WIF1, WNK1, WNK4, WRN, WSCD2, XKR3, XPO4, XPO5, XPO6, XRCC1, XRCC2, YIPF7, YTHDF2, ZAP70, ZBED1, ZBTB2, ZBTB20, ZBTB40, ZBTB41, ZBTB7B, ZC3H10, ZC3H3, ZC3H4, ZC4H2, ZCCHC4, ZCWPW2, ZDBF2, ZDHHC15, ZDHHC18, ZDHHC19, ZFC3H1, ZFHX3, ZFP2, ZFP37, ZFP82, ZFPM2, ZHX3, ZIM3, ZKSCAN1, ZKSCAN2, ZMAT1, ZMAT3, ZMYM2, ZMYM3, ZMYM6, ZNF107, ZNF133, ZNF135, ZNF136, ZNF14, ZNF182, ZNF222, ZNF225, ZNF235, ZNF24, ZNF25, ZNF26, ZNF282, ZNF285, ZNF341, ZNF347, ZNF365, ZNF367, ZNF398, ZNF423, ZNF44, ZNF449, ZNF461, ZNF468, ZNF479, ZNF48, ZNF488, ZNF496, ZNF502, ZNF510, ZNF518A, ZNF532, ZNF536, ZNF583, ZNF608, ZNF641, ZNF646, ZNF649, ZNF654, ZNF665, ZNF675, ZNF691, ZNF772, ZNF774, ZNF777, ZNF786, ZNF79, ZNF793, ZNF804B, ZNF81, ZNF813, ZNF821, ZNF827, ZNF846, ZNF862, ZNF91, ZNF99, ZNFX1, ZNG1F, ZSCAN20, ZSWIM3, ZSWIM8, ZXDC, ZZEF1
Column: Table2.xlsx-Sheet1-Gene
Caption: Click here for additional data file

Paper: PMC9846244 (part 3 of 4)
